Gene lists read by software from the paper's tables and supplementary files (Rummagene). Names were converted to human gene symbols, whatever the organism studied; row order is not kept.

Genes (8): BANF1, LBR, LEMD3, LMNA, LMNB1, LMNB2, SYNE1, TOR1A
Column: v1.xml-Table_1-Gene_mutated

Paper: PMC6075693
